Paper: PMC6536457
Gene lists read by software from the paper's tables and supplementary files (Rummagene). Names were converted to human gene symbols, whatever the organism studied; row order is not kept.

Column: main.nxml--Cytokines
Genes (8): CCL2, CCL21, CCL5, CXCL10, CXCL11, CXCL9, IL37, IL6
